Gene lists read by software from the paper's tables and supplementary files (Rummagene). Names were converted to human gene symbols, whatever the organism studied; row order is not kept.

Genes (18): ASZ1, BRINP3, C2CD5, CD200, CD59, CNTLN, CNTN5, DUSP6, FAM13C, PDGFC, RAB20, RAD51B, RYR3, SHTN1, TCF12, TMEFF2, TTC7B, WNT2
Column: 1471-2350-8-S1-S5.nxml--Gene
Caption: Association results for **4**  Association Results for Pre-Specified Candidate GenesMajor CVD/Major CHDALOX5ALOX5APGJA4LGALS2LTALTA4HMEF2AMMP3SERPINE1PCSK9THBS2THBS4VAMP8Atrial fibrillationACEAGTGJA5KCNE2KCNH2KCNJ2KCNQ1KCNE1Heart failureABCC9ACTCADRB1ADRB2ADRBK1ATP2A2CALML3CTF1DESDSPLDB3LMNAMYBPC3MYH6MYH7MYL2MYL3PLNSGCDTNNC1TNNI3TNNT2TPM1TTNVCL

Genes (46): ABCC9, ACE, ACTC1, ADRB1, ADRB2, AGT, ALOX5, ALOX5AP, ATP2A2, CALML3, CTF1, DES, DSP, GJA4, GJA5, GRK2, KCNE1, KCNE2, KCNH2, KCNJ2, KCNQ1, LDB3, LGALS2, LMNA, LTA, LTA4H, MEF2A, MMP3, MYBPC3, MYH6, MYH7, MYL2, MYL3, PCSK9, PLN, SERPINE1, SGCD, THBS2, THBS4, TNNC1, TNNI3, TNNT2, TPM1, TTN, VAMP8, VCL
Column: 1471-2350-8-S1-S5.nxml--Candidate_gene

Paper: PMC1995607
